Paper: PMC10098290
Gene lists read by software from the paper's tables and supplementary files (Rummagene). Names were converted to human gene symbols, whatever the organism studied; row order is not kept.

Column: JCMM-27-1056.nxml--Gene
Caption: synthesized from the RNA using Maxima H Minus reverse transcriptase (Thermo Scientific, Cat. no. EP075**1**)  Nucleotide sequences of primers used for RT‐PCRPPIARPL2736B4TNF‐alphaIL‐1betaMHCIIIP‐10 (CXCL10)iNOSARG1CD206 (MRC1)CD68CCL2APOBMTTPLIPEATGLPNPL3ACOX1CPT1PPARαPGC1αCD36SREBF1FASNSCD1ACACA
Genes (15): ACACA, ACOX1, APOB, ARG1, CCL2, CD36, CD68, FASN, LIPE, MTTP, PNPLA2, PPIA, RPL27, SCD, SREBF1
